Paper: PMC12709869
Source: Rummagene, which extracts columns of genes from supplementary tables. Genes are given as human symbols even where the study used another organism, and not in the table's order.

Column: main.nxml-Table_2-Molecular_Target
Genes (10): CD36, DPP4, EZH2, HDAC9, IL1RAP, MDM2, MYC, PRMT5, PRMT7, SET
